Paper: PMC11865341
Source: Rummagene, which extracts columns of genes from supplementary tables. Genes are given as human symbols even where the study used another organism, and not in the table's order.

Column: IMT2-4-e272-s001.xlsx-Table_S9-Unnamed_1
Genes (7): PNPLA2 NR1H4 LIPE SLC27A4 SLC27A2 SLC2A2 LIPA
